Paper: PMC8043580
Gene lists read by software from the paper's tables and supplementary files (Rummagene). Names were converted to human gene symbols, whatever the organism studied; row order is not kept.

Column: mmc2.xlsx-Selection_ISGs-Table_S1_Selection_ISGs_Related_to_Figure_1
Caption: datasets and identified 399 ISGs as available, validated, and full-sequence-length cDNA clones (Figure S1B; **Table S1**)  Table S1. Selection ISGs and available ISGs, related to Figure 1
Genes (368): ACE2, ACKR4, ACSL5, ACY3, ADAR, ADGRE1, AIM2, ANGPTL4, APOBEC3D, APOBEC3F, APOBEC3G, APOL1, APOL2, APOL3, APOL4, APOL6, AREG, ARL14, ARRDC3, ATF3, ATP10A, ATP10D, B2M, B3GALNT1, B3GNT7, BATF2, BCL2A1, BCL2L14, BIRC3, BLNK, BMP4, BST2, BTC, BTN3A1, BTN3A2, BTN3A3, C11orf86, C17orf67, C1R, C1S, C1orf74, C3AR1, C4orf33, C6orf141, CAPNS2, CARD16, CASP1, CASP10, CASP4, CASP7, CAVIN2, CBR3, CCL2, CCNA1, CD274, CD68, CEACAM1, CEBPB, CFB, CHORDC1, CHSY3, CIMAP1B, CLDN23, CLEC2B, CLEC7A, CLTRN, CMPK2, CMTR1, CNP, COXFA4L3, CTSS, CX3CL1, CXCL10, CXCL11, CXCL17, CXCL9, CYP2J2, DAPP1, DAW1, DDO, DDX60, DDX60L, DHX58, DIO2, DNAH17, DNAJA1, DNAJC6, DTX3L, DUOX2, DUOXA2, EHD4, EIF2AK2, ELOVL3, EPSTI1, ERAP1, ERAP2, EREG, ETV7, EVA1A, EXOC3L1, FBXO6, FGD2, FLT3LG, FSIP1, FYB1, GALM, GBP1, GBP2, GBP3, GBP4, GBP5, GCH1, GCNT4, GIMAP2, GMPR, GNB4, GSDMD, HAPLN3, HAS3, HDX, HELZ2, HERC5, HERC6, HES4, HLA-B, HLA-C, HLA-E, HLA-F, HS3ST1, HSH2D, HSP90AA1, HSPA1A, HSPA1B, HSPA4L, HSPA8, HSPH1, ID1, ID2, ID3, ID4, IDO1, IFI16, IFI27, IFI30, IFI35, IFI44, IFI44L, IFI6, IFIH1, IFIT1, IFIT2, IFIT3, IFIT5, IFITM1, IFITM2, IFITM3, IL11, IL12A, IL15, IL15RA, IL22RA1, IL4I1, IL7, IRF1, IRF7, IRF9, ISG15, ISG20, ITGB6, JAG1, JAK2, KBTBD8, KLB, KRT17, LAMP3, LAP3, LBP, LGALS9, LGMN, LIFR, LMO2, LNX1, LRP2, LY6E, LYAR, LYSMD2, MAK, MAN1A1, MAP2, MASTL, MB21D2, MCTP1, MCUB, MLKL, MMP13, MX1, MX2, MYD88, NAT8, NCOA7, NECTIN4, NEURL3, NFASC, NFE2L3, NID2, NLRC5, NMI, NOC3L, NOD2, NOS2, NT5C3A, NUB1, NUDCD1, NUPR1, OAS1, OAS2, OAS3, OASL, OGFR, OVOL1, PABIR3, PARP10, PARP12, PARP14, PARP9, PATL2, PCDH17, PCDH9, PCDHAC2, PCGF5, PDCD1LG2, PDGFRL, PDZD2, PHF11, PIK3AP1, PKIB, PLAAT2, PLAAT4, PLAC8, PLEKHA4, PLEKHG7, PLSCR1, PLSCR4, PLXNC1, PMAIP1, PML, PNPT1, POMGNT2, PPM1K, PRICKLE4, PRR15, PSMB8, PSMB9, PSME2, PTCH2, RAB19, RAB39A, RASGRP3, RBCK1, RBM11, RBM43, REC8, RET, RGS22, RIGI, RIMS2, RNF114, RNF144A, RNF213, RSAD2, RTKN2, RTP4, RUFY4, SAA2, SAMD9, SAMD9L, SAMHD1, SCLT1, SEC16B, SECTM1, SEMA3D, SERPINE1, SERPING1, SHFL, SHISAL1, SIDT1, SIRPB2, SKIDA1, SLC15A3, SLC16A4, SLC25A28, SLC2A12, SLC6A14, SLFN5, SNAI1, SOBP, SOCS1, SP100, SP110, SP140L, SPATA13, SPINK6, SPTBN5, ST8SIA4, STARD5, STAT1, STAT2, STAT4, SUSD3, SUSD4, SYNPO2, TAGAP, TAP1, TAP2, TCF4, TDRD7, TENT5A, TENT5C, TFRC, TGM2, THEMIS2, TIMP2, TLR2, TLR3, TMEM106A, TMEM140, TMEM171, TMEM229B, TMEM62, TNFRSF1B, TNFSF10, TNFSF13, TNFSF13B, TOR1B, TRANK1, TREX1, TRIM14, TRIM21, TRIM22, TRIM25, TRIM38, TRIM5, TRIM56, TRIM69, TRIML2, TRPV2, TSPAN33, TTC39B, TTLL11, TYMP, UBA7, UBD, UBE2L6, UNC93B1, USP18, WARS1, XAF1, XDH, XRN1, ZBP1, ZBTB42, ZFP82, ZFPM2, ZNF107, ZNF233, ZNF284, ZNFX1, ZPLD1

Column: mmc2.xlsx-Available_ISGs-Table_S1_Available_ISGs_Related_to_Figure_1
Caption: datasets and identified 399 ISGs as available, validated, and full-sequence-length cDNA clones (Figure S1B; **Table S1**)  Table S1. Selection ISGs and available ISGs, related to Figure 1
Genes (395): ABLIM3, ACSL5, ACY3, ADGRE1, AHNAK2, AIM2, AKT3, ALDH1A1, AMPH, ANGPTL1, ANGPTL4, ANKRD22, APOBEC3A, APOBEC3D, APOBEC3F, APOBEC3G, APOL1, APOL2, APOL4, APOL6, AQP9, AREG, ARG2, ARHGAP17, ARHGEF3, ARRDC3, ATF3, ATP10D, AURKB, B2M, B3GALNT1, B4GALT5, BAG1, BATF2, BCL2L14, BLNK, BLVRA, BLZF1, BMAL1, BMP4, BST2, BTC, BTN3A1, BTN3A2, BTN3A3, C17orf67, C1R, C3AR1, C4orf33, C6orf141, CAPNS2, CASP1, CASP10, CASP7, CBR3, CCDC92, CCL19, CCL2, CCL4, CCL5, CCL8, CCND3, CCR1, CD274, CD38, CD68, CD69, CD74, CD9, CDK17, CDK18, CDKN1A, CEACAM1, CES1, CFB, CGAS, CHMP5, CHORDC1, CLEC2B, CLEC4D, CLEC4E, CLEC7A, CLTRN, CNP, COXFA4L3, CPT1A, CRP, CRY1, CSRNP1, CTCFL, CTSS, CX3CL1, CXCL10, CXCL11, CXCL9, CYP1B1, CYP2J2, DCP1A, DDIT4, DDX60, DEFB1, DNAH17, DNAJA1, DNAJC6, DTX3L, EHD4, EIF3L, ELF1, ELOVL3, EPAS1, EPSTI1, ERLIN1, ETV6, ETV7, EVA1A, EXT1, FBXO6, FCGR1A, FFAR2, FGD2, FNDC3B, FNDC4, FSIP1, FYB1, FZD5, G6PC1, GALM, GALNT2, GBA3, GBP1, GBP2, GBP3, GBP5, GCA, GEM, GIMAP2, GJA4, GK, GLRX, GMPR, GNB4, GPATCH11, GSDMD, GTPBP2, GZMB, HAPLN3, HAS3, HERC6, HESX1, HK2, HLA-B, HLA-C, HLA-E, HLA-F, HLA-G, HPSE, HSP90AA1, HSPA1A, HSPA8, HSPH1, ID1, ID2, ID3, IDO1, IFI16, IFI27, IFI30, IFI6, IFIH1, IFIT1, IFIT2, IFIT3, IFIT5, IFITM1, IFITM2, IFITM3, IFNGR1, IL11, IL15, IL1R1, IL1RN, IL22RA1, IL4I1, IL7, IMPA2, IRF2, IRF9, ISG15, ISG20, JADE2, JUNB, KBTBD8, KIAA0040, LAMP3, LAP3, LBP, LGALS3, LGALS9, LGMN, LIPA, LMO2, LNX1, LRG1, LY6E, LYAR, LYSMD2, MAB21L2, MAK, MAP2, MAP3K14, MAX, MCL1, MCUB, MKX, MLKL, MMP13, MS4A4A, MSR1, MT1F, MT1H, MT1M, MT1X, MTHFD2L, MVB12B, MX1, MYD88, NAMPT, NAPA, NAT8, NCF1, NCOA3, NCOA7, NDC80, NECTIN4, NEURL3, NFIL3, NID2, NMI, NRN1, NT5C3A, NUP50, NUPR1, OAS1, OAS2, OASL, OGFR, OPTN, OVOL1, P2RY6, PABIR3, PCGF5, PDCD1LG2, PDGFRL, PDK1, PFKFB3, PHF11, PIK3AP1, PIM3, PLAAT4, PLAC8, PLIN2, PLSCR1, PLSCR4, PMAIP1, PML, PMM2, POMGNT2, PPM1K, PRAME, PRICKLE4, PRR15, PSMB9, PSME2, PTMA, PXK, RAB27A, RAB39A, RASGEF1B, RASGRP3, RASSF4, RBCK1, RBM11, REC8, RET, RETREG1, RGS1, RGS22, RIMS2, RIPK2, RNASE4, RNF114, RNF144A, RNF19B, RNF213, RNF24, RSAD2, RTCB, RTKN2, RTP4, RUFY4, S100A8, SAA1, SAMD4A, SAMHD1, SCARB2, SCLT1, SCO2, SEC16B, SECTM1, SERPINB9, SERPINE1, SERPING1, SHFL, SHISAL1, SIRPA, SLC16A4, SLC1A1, SLC25A30, SLC2A12, SLFN5, SMAD3, SNAI1, SNN, SOCS2, SP100, SP110, SPATA13, SPATS2L, SPINK6, SPSB1, SPTLC2, SQLE, SSBP3, ST3GAL4, ST8SIA4, STAP1, STAT1, STAT2, STAT3, STAT4, SUN2, SUSD3, SUSD4, TAGAP, TAP1, TAP2, TCF4, TENT5A, TENT5C, TFRC, TGM2, THEMIS2, TIMP1, TIMP2, TLK2, TLR2, TLR3, TLR7, TMEM106A, TMEM140, TMEM171, TMEM255A, TMEM268, TMEM51, TMEM62, TNFAIP3, TNFAIP6, TNFRSF10A, TNFRSF1B, TNFSF10, TNFSF13, TNFSF13B, TOR1B, TRAFD1, TREX1, TRIM21, TRIM5, TRIM56, TRIM69, TSPAN33, TTC39B, TYMP, UBA7, UBD, UBE2L6, ULK4, UPP2, USP18, VAMP5, VEGFC, VMP1, WARS1, ZBP1, ZFP82, ZNF385B

Column: mmc4.xlsx-Lentivirus_Screen-Table_S3_Lentivirus_validated_hits_Related_to_Figure_1
Caption: × SDs of parental cells, and p value ≤ 0.05 (Figures 1D and 1E; **Table S3**)  Table S3. Lentivirus validated hits, related to Figure 1
Genes (36): APOL2, B4GALT5, BST2, CLEC4D, CNP, DNAJC6, ELF1, ERLIN1, ETV6, FZD5, GNB4, HSPA8, IFIT3, IFIT5, IFITM2, IFITM3, ISG15, ISG20, JADE2, LY6E, MSR1, NRN1, NT5C3A, RAB27A, REC8, RGS22, SPATA13, SPATS2L, STAT1, TAGAP, TENT5A, TENT5C, TMEM268, TRIM21, UBD, ZBP1

Column: mmc5.xlsx-In_network_factors-Table_S4_Evaluation_of_factors_in_network_with_ISGs_Related_to_Figure_2
Caption: other cellular components or molecular networks in which they might function during viral infection (**Table S4**)  Table S4. Evaluation of factors in network with ISGs, related to Figure 2
Genes (44): ADAP1, AMD1, ASGR2, B3GALT2, B3GALT5, B3GNT3, B3GNT7, C1GALT1, DNAJC7, DTX4, FMOD, FUT1, GALNT3, GBP5, GCNT1, GFAP, KERA, MAG, MBP, MUC12, MUC13, MUC15, MUC16, MUC17, MUC20, MUC21, MUC3A, MUC4, MUC5B, MUC6, MUC7, MUCL1, NLRP3, NLRP4, OGN, OMD, PCSK1, PGAM5, PLP1, PRELP, RIPK3, SLC35A1, ST3GAL2, TRPM7

Column: mmc3.xlsx-Annotation_Query-Gene_Symbol
Caption: al., 2020. The full list of identified ISGs and their activities are shown in **Table S2**  Table S2. Overexpression screen hits, related to Figure 1
Genes (599): ABLIM3, ABTB2, ACE2, ACKR4, ACSL1, ACSL5, ACY3, ADAMDEC1, ADAR, ADGRE1, ADM, AHNAK2, AIM2, AKT3, ALDH1A1, ALYREF, AMPH, ANGPTL1, ANGPTL4, ANKFY1, ANKRD22, ANXA2R, APOBEC3A, APOBEC3D, APOBEC3F, APOBEC3G, APOL1, APOL2, APOL3, APOL4, APOL6, AQP9, AREG, ARG2, ARHGAP17, ARHGEF3, ARL14, ARRDC3, ATF3, ATP10A, ATP10D, AURKB, B2M, B3GALNT1, B3GNT7, B4GALT5, BAG1, BATF2, BCL2A1, BCL2L14, BCL3, BIRC3, BLNK, BLVRA, BLZF1, BMAL1, BMP4, BST2, BTC, BTN3A1, BTN3A2, BTN3A3, BUB1, C11orf86, C17orf67, C1R, C1S, C1orf74, C3AR1, C4orf33, C6orf141, CAPNS2, CARD16, CASP1, CASP10, CASP4, CASP7, CAVIN2, CBR3, CCDC92, CCL19, CCL2, CCL4, CCL5, CCL8, CCNA1, CCND3, CCR1, CD163, CD274, CD38, CD68, CD69, CD74, CD80, CD9, CDK17, CDK18, CDKN1A, CEACAM1, CEBPB, CEBPD, CES1, CFB, CGAS, CHMP5, CHORDC1, CHSY3, CIMAP1B, CLDN23, CLEC2B, CLEC4D, CLEC4E, CLEC7A, CLTRN, CMPK2, CMTR1, CNP, COMMD3, COXFA4L3, CPT1A, CREB3L3, CRP, CRY1, CSRNP1, CTCFL, CTSS, CX3CL1, CXCL10, CXCL11, CXCL17, CXCL9, CYP1B1, CYP2J2, CYTH1, DAPP1, DAW1, DCP1A, DDIT4, DDO, DDX3X, DDX60, DDX60L, DEFB1, DEPP1, DHX58, DIO2, DNAH17, DNAJA1, DNAJC6, DTX3L, DUOX2, DUOXA2, DUSP5, DYNLT1, EHD4, EIF2AK2, EIF3L, ELF1, ELOVL3, ENPP1, EPAS1, EPSTI1, ERAP1, ERAP2, EREG, ERLIN1, ETV6, ETV7, EVA1A, EXOC3L1, EXT1, FAM241A, FBXO6, FCGR1A, FFAR2, FGD2, FKBP5, FLT1, FLT3LG, FMOD, FNDC3B, FNDC4, FSIP1, FUT4, FYB1, FZD5, G6PC1, GAK, GALM, GALNT2, GBA3, GBP1, GBP2, GBP3, GBP4, GBP5, GCA, GCH1, GCNT4, GEM, GIMAP2, GJA4, GK, GLIPR2, GLRX, GMPR, GNB4, GPAT3, GPATCH11, GPX2, GSDMD, GTPBP1, GTPBP2, GZMB, HAPLN3, HAS3, HDX, HEG1, HELZ2, HERC5, HERC6, HES4, HESX1, HK2, HLA-B, HLA-C, HLA-E, HLA-F, HLA-G, HPSE, HS3ST1, HSH2D, HSP90AA1, HSPA1A, HSPA1B, HSPA4L, HSPA8, HSPH1, ID1, ID2, ID3, ID4, IDO1, IFI16, IFI27, IFI30, IFI35, IFI44, IFI44L, IFI6, IFIH1, IFIT1, IFIT2, IFIT3, IFIT5, IFITM1, IFITM2, IFITM3, IFNGR1, IFNLR1, IGFBP2, IL11, IL12A, IL15, IL15RA, IL17RB, IL1R1, IL1RN, IL22RA1, IL4I1, IL6ST, IL7, IMPA2, IRF1, IRF2, IRF7, IRF9, ISG15, ISG20, ITGB6, JADE2, JAG1, JAK2, JUNB, KBTBD8, KIAA0040, KLB, KRT17, LAMP3, LAP3, LBP, LEPR, LGALS3, LGALS9, LGMN, LIFR, LIPA, LMO2, LNX1, LRG1, LRP2, LY6E, LYAR, LYSMD2, MAB21L1, MAB21L2, MAFB, MAFF, MAK, MAN1A1, MAP2, MAP3K14, MAP3K5, MARCKS, MASTL, MAX, MB21D2, MCL1, MCOLN2, MCTP1, MCUB, MICB, MKX, MLKL, MMP13, MS4A4A, MSR1, MT1F, MT1G, MT1H, MT1M, MT1X, MTHFD2L, MVB12B, MX1, MX2, MYD88, MYOF, N4BP1, NAMPT, NAPA, NAT8, NCF1, NCOA3, NCOA7, NDC80, NECTIN4, NEURL3, NFASC, NFE2L3, NFIL3, NID2, NLRC5, NMI, NOC3L, NOD2, NOS2, NPAS2, NRN1, NT5C3A, NUB1, NUDCD1, NUP50, NUPR1, OAS1, OAS2, OAS3, OASL, ODC1, OGFR, OPTN, OVOL1, P2RY6, PABIR3, PABPC4, PADI2, PARP10, PARP12, PARP14, PARP9, PATL2, PCDH17, PCDH9, PCDHAC2, PCGF5, PDCD1LG2, PDGFRL, PDK1, PDZD2, PFKFB3, PHF11, PI4K2B, PIK3AP1, PIM3, PKIB, PLAAT2, PLAAT4, PLAC8, PLEKHA4, PLEKHG7, PLIN2, PLSCR1, PLSCR4, PLXNC1, PMAIP1, PML, PMM2, PNPT1, PNRC1, POMGNT2, PPM1K, PRAME, PRICKLE4, PRKD2, PRR15, PSMB8, PSMB9, PSME2, PTCH2, PTMA, PUS1, PXK, RAB19, RAB27A, RAB39A, RASGEF1B, RASGRP3, RASSF4, RBCK1, RBM11, RBM25, RBM43, REC8, RET, RETREG1, RGS1, RGS22, RIGI, RIMS2, RIPK2, RNASE4, RNF114, RNF144A, RNF19B, RNF213, RNF24, RPL22, RSAD2, RTCB, RTKN2, RTP4, RUFY4, S100A8, SAA1, SAMD4A, SAMD9, SAMD9L, SAMHD1, SCARB2, SCLT1, SCO2, SEC16B, SECTM1, SEMA3D, SERPINB9, SERPINE1, SERPING1, SHFL, SHISAL1, SIDT1, SIRPA, SIRPB2, SKIDA1, SLC15A3, SLC16A1, SLC16A4, SLC1A1, SLC25A28, SLC25A30, SLC2A12, SLC6A14, SLC6A4, SLFN5, SMAD3, SNAI1, SNN, SOBP, SOCS1, SOCS2, SP100, SP110, SP140L, SPATA13, SPATS2L, SPINK6, SPSB1, SPTBN5, SPTLC2, SQLE, SSBP3, ST3GAL4, ST8SIA4, STAP1, STARD5, STAT1, STAT2, STAT3, STAT4, STEAP4, SUN2, SUSD3, SUSD4, SYNPO2, TAGAP, TAP1, TAP2, TBC1D5, TBX3, TCF4, TCF7L2, TDRD7, TENT5A, TENT5C, TFEC, TFRC, TGM2, THBD, THEMIS2, TIMP1, TIMP2, TLK2, TLR2, TLR3, TLR7, TMEM106A, TMEM140, TMEM171, TMEM229B, TMEM255A, TMEM268, TMEM51, TMEM62, TNFAIP3, TNFAIP6, TNFRSF10A, TNFRSF1B, TNFSF10, TNFSF13, TNFSF13B, TOR1B, TRAFD1, TRANK1, TREX1, TRIM14, TRIM21, TRIM22, TRIM25, TRIM34, TRIM35, TRIM38, TRIM5, TRIM56, TRIM69, TRIML2, TRPV2, TSPAN33, TTC39B, TTLL11, TXNIP, TYMP, UBA7, UBD, UBE2L6, ULK4, UNC93B1, UPP2, USP18, VAMP5, VEGFC, VMP1, WARS1, WHAMM, XAF1, XDH, XRN1, YBX3, ZBP1, ZBTB21, ZBTB42, ZC3HAV1, ZFP82, ZFPM2, ZNF107, ZNF233, ZNF284, ZNF385B, ZNFX1, ZPLD1

Column: mmc3.xlsx-Overexpression_screen-Table_S2_Overexpression_Screen_Hits_Related_to_Figure_1
Caption: al., 2020. The full list of identified ISGs and their activities are shown in **Table S2**  Table S2. Overexpression screen hits, related to Figure 1
Genes (64): ANGPTL4, APOL2, APOL4, B4GALT5, BMAL1, BST2, CASP7, CCND3, CLEC4D, CNP, CRP, DDX60, DNAJC6, ELF1, ERLIN1, ETV6, FGD2, FNDC4, FZD5, GBA3, GBP3, GNB4, GSDMD, HSPA8, IFIT1, IFIT3, IFIT5, IFITM2, IFITM3, IL11, IL4I1, ISG15, ISG20, JADE2, LY6E, MAX, MLKL, MSR1, MYD88, NAPA, NRN1, NT5C3A, PIK3AP1, RAB27A, RAB39A, REC8, RETREG1, RGS22, RSAD2, SPATA13, SPATS2L, ST3GAL4, STAT1, STAT2, SUSD3, TAGAP, TENT5A, TENT5C, TMEM268, TRIM21, UBD, UPP2, USP18, ZBP1

Column: mmc3.xlsx-Overexpression_screen-Unnamed_2
Caption: al., 2020. The full list of identified ISGs and their activities are shown in **Table S2**  Table S2. Overexpression screen hits, related to Figure 1
Genes (62): ANGPTL4, APOL2, APOL4, B4GALT5, BMAL1, CASP7, CCND3, CLEC4D, CNP, CRP, DDX60, DNAJC6, ELF1, ERLIN1, ETV6, FGD2, FNDC4, FZD5, GBA3, GBP3, GNB4, GSDMD, HSPA8, IFIT1, IFIT3, IFIT5, IFITM2, IFITM3, IL11, IL4I1, ISG15, ISG20, JADE2, LY6E, MAX, MLKL, MSR1, MYD88, NAPA, NRN1, NT5C3A, PIK3AP1, RAB27A, RAB39A, REC8, RETREG1, RGS22, SPATA13, SPATS2L, ST3GAL4, STAT1, STAT2, SUSD3, TAGAP, TENT5A, TENT5C, TMEM268, TRIM21, UBD, UPP2, USP18, ZBP1
